Paper: PMC8166067
Gene lists read by software from the paper's tables and supplementary files (Rummagene). Names were converted to human gene symbols, whatever the organism studied; row order is not kept.

Column: 13578_2021_Article_616.nxml--Members
Caption: substrates, including histone and non-histone proteins. KDCRs can be grouped into two major categories: Zn**2**  Different classes of lysine decrotonylases, their co-factors, cellular locations, and substratesReferencesHDAC1HDAC2HDAC3HDAC8SIRT1SIRT2SIRT3
Genes (7): HDAC1, HDAC2, HDAC3, HDAC8, SIRT1, SIRT2, SIRT3
